Paper: PMC4028183
Gene lists read by software from the paper's tables and supplementary files (Rummagene). Names were converted to human gene symbols, whatever the organism studied; row order is not kept.

Column: pmed.1001647.s005.xlsx-Sheet1-Table_ST4_Genotype_information_and_quality_metrics_in_the_InterAct_random_subcohort_N_14_671_excluding_Denmark; pmed.1001647.s011.xlsx-Sheet1-Table_ST10_Tests_of_interaction_between_individual_SNPs_and_lifestyle_factors_on_risk_of_incident_T2D; pmed.1001647.s006.xlsx-Sheet1-Table_ST5_Hazard_ratios_for_T2D_per_increase_in_risk_allele_for_each_of_49_SNPs_and_variations_of_additive_genetic_scores_with_different_degrees_of_adjustment
Caption: metrics for the 49 T2D loci in the InterAct random sub-cohort are included in **Table S4**  Genotype information and quality metrics in the InterAct random sub-cohort ( n = 14,671 excluding Denmark). (XLSX)  Click here for additional data file
Genes (42): ADAMTS9, ADCY5, ANK1, ANKRD55, BCAR1, BCL11A, CCND2, CDKAL1, CILP2, DGKB, FTO, GCK, GCKR, GIPR, GRB14, HMG20A, HMGA2, IGF2BP2, IRS1, JAZF1, KCNJ11, KCNQ1, KLF14, KLHL42, MC4R, MTNR1B, NOTCH2, PPARG, PRC1, PROX1, SLC30A8, SPRY2, TCF7L2, THADA, TLE1, TLE4, TP53INP1, UBE2E2, WFS1, ZBED3, ZFAND6, ZMIZ1
